Paper: PMC12614498 (part 5 of 5)
Source: Rummagene, which extracts columns of genes from supplementary tables. Genes are given as human symbols even where the study used another organism, and not in the table's order.

Column: NIHMS2108845-supplement-MMC18.xlsx-PBMC_Bootstrap_hg38-gene_name
Genes (1916): ABAT, ABCA2, ABCA7, ABCB5, ABCC8, ABCG2, ABI3, ABLIM1, ABLIM2, ABR, ACADVL, ACOT11, ACOT7, ACOXL, ACSF3, ACSL1, ACSL5, ACSL6, ACTC1, ACTG1, ACTL6B, ACTN1, ACY3, ADAM12, ADAM19, ADAM33, ADAMTS13, ADAMTS17, ADAMTS2, ADAP1, ADAP2, ADARB2, ADCY3, ADCY7, ADCY9, ADCYAP1, ADD1, ADORA1, ADORA2A, ADRA1A, ADRA2C, ADRB3, AFAP1, AFF3, AGAP1, AGAP2, AGER, AGO2, AGPAT1, AGRN, AHNAK, AHRR, AIFM3, AK5, AK8, AKAP12, AKAP13, ALDH1A2, ALDH3B1, ALG1, ALK, ALPL, AMMECR1, AMOTL1, AMPD3, AMZ1, ANAPC16, ANGPT1, ANGPT4, ANK1, ANK3, ANKMY1, ANKRD11, ANKRD13B, ANKRD13D, ANKRD2, ANKRD33, ANKS1B, ANO1, ANO2, ANO4, ANO7, ANO9, ANXA6, AP3B2, APBA2, APBB2, APC2, APLNR, APOBEC2, APOM, APP, AQP9, ARHGAP22, ARHGAP23, ARHGAP26, ARHGAP27, ARHGAP35, ARHGAP36, ARHGAP4, ARHGAP40, ARHGAP6, ARHGAP8, ARHGEF10, ARHGEF15, ARHGEF17, ARHGEF25, ARHGEF3, ARHGEF33, ARHGEF38, ARHGEF4, ARHGEF6, ARHGEF7, ARHGEF9, ARID1B, ARID3A, ARID5B, ARNT2, ARPC1A, ARPC4-TTLL3, ARPP21, ARRB1, ARSG, ART3, ART4, ARTN, ARVCF, ARX, ASB1, ASB10, ASB15, ASB18, ASCC1, ASGR1, ASPRV1, ATCAY, ATF6B, ATG14, ATN1, ATP10A, ATP11A, ATP1A1, ATP1B1, ATP2A3, ATP2B2, ATP2C2, ATP4A, ATP6V0B, ATP6V1B1, ATP8A2, ATXN1, ATXN7L1, AURKB, AUTS2, AXIN2, B3GALT4, B3GALT5, B3GAT1, B4GALNT2, B4GALNT3, B4GALNT4, B4GALT2, BAALC, BABAM1, BACH2, BAG6, BAIAP2, BAIAP2L2, BANP, BARHL1, BCAN, BCAR3, BCAS1, BCAS3, BCAT1, BCL11A, BCL11B, BCL2, BCL2L1, BCL2L2, BCL6, BCL7A, BCOR, BCR, BEGAIN, BEND7, BEST1, BGN, BIK, BLCAP, BMP8A, BPIFB1, BRD2, BRD4, BRF1, BRINP2, BRSK2, BTBD19, BTG1, BTNL2, C10orf95, C11orf87, C12orf60, C14orf39, C16orf82, C16orf95, C17orf107, C19orf25, C19orf81, C1QTNF5, C1RL, C1orf94, C2, C22orf39, C2CD2, C2orf15, C3, C5AR1, C5AR2, C6orf47, CA10, CA12, CABLES1, CACNA1A, CACNA1B, CACNA1C, CACNA1E, CACNA2D2, CACNA2D3, CACNA2D4, CACNB2, CACNG2, CACNG6, CACNG7, CADM1, CALCB, CALN1, CAMK2A, CAMK2B, CAMTA1, CAMTA2, CAPN3, CAPS2, CAPZB, CARD14, CARHSP1, CASR, CAST, CAV2, CBFA2T3, CBX8, CCDC106, CCDC12, CCDC146, CCDC166, CCDC180, CCDC181, CCDC3, CCDC33, CCDC78, CCDC88C, CCL25, CCNA1, CCND2, CD244, CD247, CD27, CD52, CD58, CD81, CD86, CDC25B, CDCA7, CDH13, CDH18, CDH2, CDH22, CDH23, CDH3, CDH4, CDH8, CDHR5, CDK14, CDK2AP1, CDYL, CECR2, CELF1, CELF4, CELSR1, CES5A, CFB, CFDP1, CHAT, CHD2, CHD5, CHD8, CHFR, CHGA, CHKB, CHLSN, CHMP1A, CHN2, CHRM1, CHRNA3, CHRNA4, CHRNE, CHST11, CHST13, CHST15, CHST8, CIDEB, CIZ1, CLCF1, CLCN5, CLDN10, CLDN11, CLDN4, CLDN9, CLEC16A, CLIC6, CLK3, CLN8, CLSTN1, CLTCL1, CMC4, CMIP, CMSS1, CMTM7, CMYA5, CNIH3, CNKSR3, CNPY1, CNPY4, CNTF, CNTN1, CNTROB, COASY, COL11A2, COL14A1, COL18A1, COL20A1, COL23A1, COL4A1, COL4A2, COL5A1, COL9A3, COLEC11, COMT, COPS5, CORIN, CORO7, COX19, COX6B2, CPEB1, CPNE2, CPNE5, CPNE7, CPT1C, CPVL, CPXM2, CR1L, CRADD, CREB3L3, CRHBP, CRLF1, CRNKL1, CRYBA2, CRYBB2, CSF1R, CSF2RB, CSF3R, CSGALNACT1, CSMD1, CSNK1D, CSNK2B, CSPP1, CSRP1, CTDP1, CTIF, CTNNA2, CTPS1, CTSD, CTSG, CTTNBP2, CUEDC1, CUL1, CUX1, CUX2, CXXC5, CYB5D1, CYB5R3, CYFIP1, CYFIP2, CYGB, CYP1B1, CYP26C1, CYP2E1, CYP4F11, CYP4V2, CYTH1, CYTIP, DAAM2, DAB1, DAND5, DAXX, DCAF4L1, DCDC2C, DCHS2, DCLK1, DCTN2, DDAH2, DDO, DDR1, DENND3, DGKA, DGKD, DGKH, DGKI, DGKQ, DHX16, DIDO1, DIO3, DIP2C, DLG2, DLG3, DLG4, DLGAP1, DLGAP2, DLGAP4, DLK1, DLL1, DLX1, DMD, DMKN, DMPK, DMRT1, DMWD, DNAH10, DNAH17, DNAH3, DNAI2, DNAJB6, DNAJC17, DNASE1L1, DNASE1L3, DNER, DNHD1, DOC2A, DOCK10, DOK1, DOK2, DOK7, DPH1, DPM2, DPM3, DPP10, DPP6, DPYS, DPYSL2, DRAM1, DRC4, DSCAM, DSCAML1, DSE, DST, DTX1, DUOX2, DUOXA1, DUOXA2, DXO, DYRK4, EBF1, EBF3, EBF4, ECE1, EDA, EEF1A2, EEF1D, EFHC2, EFNB1, EGFL6, EGFLAM, EGFR, EGLN3, EHD1, EHF, EHMT2, EID3, EIF2B5, EIF4A2, EIF4G1, EIF5A2, ELAVL4, ELFN2, ELK3, ELMO1, EML3, EMP3, EN1, ENTPD4, EP400, EPB41, EPB41L3, EPDR1, EPHA10, EPHA4, EPS8L1, EPS8L2, ERC1, ERCC1, ERG, ERGIC1, ERI3, ERICH1, ERN1, ESM1, ESR1, ESR2, ESRRB, ETFA, ETS1, ETV7, EVA1C, EVL, EVX1, EXD3, EXOC3L4, EXOSC7, EXPH5, EYA2, FAIM2, FAM110B, FAM120B, FAM13A, FAM163B, FAM174B, FAM47E, FAM53B, FAR2, FARP1, FAT3, FBLIM1, FBLN1, FBLN2, FBRSL1, FBXL14, FBXL16, FBXL18, FBXO16, FBXO2, FBXO21, FBXO24, FBXO41, FBXO44, FCHO1, FES, FEZ2, FGD1, FGF11, FGF23, FGFR1, FGFR2, FHAD1, FIP1L1, FIRRM, FLI1, FLOT1, FLT1, FLT3, FMN1, FMNL3, FOXA1, FOXH1, FOXJ1, FOXK1, FOXL2, FOXP1, FRMD4A, FRMD4B, FRMD6, FSCN1, FSD1, FSIP1, FSTL4, FTO, FURIN, FUT5, FXYD6, FYN, FZD10, FZD7, G0S2, GABBR1, GABRB3, GABRD, GABRG3, GAL3ST1, GALC, GALNT14, GALNT18, GALNT2, GALNT6, GALNT7, GALNT9, GALT, GARIN5B, GAS7, GATA4, GATAD2A, GCSAML, GDF7, GFI1, GFOD1, GFPT2, GFRA3, GGACT, GIMAP7, GIPR, GIT1, GJB6, GLB1L2, GLIS3, GLT1D1, GLYATL1, GLYATL2, GML, GNA12, GNA15, GNAL, GNAO1, GNAS, GNG2, GNG4, GNG7, GOPC, GORASP2, GOSR2, GP5, GPANK1, GPC5, GPLD1, GPM6B, GPR119, GPR146, GPR176, GPR19, GPR35, GPR62, GPR68, GPR78, GPRC5C, GPRIN3, GPSM1, GPSM3, GPT2, GPX3, GRAMD1B, GRAMD4, GRAP2, GRB10, GREB1, GRHL3, GRIA3, GRID1, GRIK4, GRIN1, GRIN2A, GRK5, GRM1, GRM4, GRM7, GRM8, GSAP, GSC2, GSN, GSTM2, GSTM3, GSTM5, GSTO1, GTF2H4, H6PD, HAND2, HAUS7, HCAR1, HCFC1, HCN2, HDAC4, HDAC9, HECW1, HES3, HHIP, HHIPL1, HIBADH, HIC1, HIGD1A, HIRA, HK1, HK3, HLA-DMA, HLA-DPA1, HLA-DPB1, HLA-F, HLX, HMBOX1, HMGCL, HMGN5, HMOX2, HMX2, HNF4A, HNRNPH1, HOOK2, HOPX, HOXA10, HOXA11, HOXA13, HOXA3, HOXA4, HOXA7, HOXA9, HOXB3, HOXB5, HOXB6, HOXC10, HOXC13, HOXC4, HOXC6, HOXD10, HOXD3, HOXD9, HPCAL1, HPD, HPS4, HRAS, HS1BP3, HS3ST2, HSD11B1, HSD17B12, HSD17B8, HSPA2, HSPG2, HTATIP2, HTR2A, HTR4, HTR5A, HTRA1, HUS1, ICAM5, ID3, IFFO2, IFITM2, IFRD1, IFT122, IGF1R, IGF2, IGF2BP1, IGF2BP2, IGF2R, IGFL2, IGSF1, IGSF9B, IKZF1, IL12RB1, IL16, IL17D, IL17RD, IL17RE, IL18BP, IL1R1, IL1RN, IL4I1, IL5RA, IL6R, IL7R, ILDR1, INF2, INPP5A, INS-IGF2, INSM1, INTS3, IQCJ-SCHIP1, IQSEC3, IRAK3, IRF1, IRF6, IRF7, IRS2, IRX4, IRX6, ISLR2, ITFG2, ITGA6, ITGA9, ITGB1, ITGB5, ITGB6, ITGB7, ITGBL1, ITPK1, ITPKB, ITPR1, JAKMIP1, JAKMIP3, JARID2, JMJD8, JPH3, JSRP1, KALRN, KANK3, KAT6B, KAT7, KAZN, KBTBD11, KCNA2, KCNA6, KCNAB1, KCNAB2, KCNAB3, KCNB2, KCNH1, KCNIP1, KCNIP4, KCNJ15, KCNJ5, KCNJ9, KCNK10, KCNK12, KCNK2, KCNMA1, KCNMB1, KCNN3, KCNQ1, KCNQ2, KCNS1, KCNT1, KDM2B, KDM6B, KIAA0319L, KIAA0513, KIAA1217, KIAA1671, KIF19, KIF21B, KIF25, KIF26B, KIFC3, KIR2DL4, KIRREL3, KLC2, KLF13, KLF4, KLF7, KLHDC4, KLHL26, KLHL29, KLHL3, KLHL34, KLK12, KLK8, KLK9, KNDC1, KRABD1, KRT7, KRTCAP3, KSR1, KSR2, L1CAM, LAMA3, LAMA4, LAMB1, LCK, LCLAT1, LCN6, LCP2, LDB1, LDB2, LDHC, LDLRAD4, LGALS3, LGI4, LGMN, LGR6, LHFPL3, LHFPL4, LHPP, LHX6, LILRA4, LILRB1, LILRB4, LIMCH1, LIME1, LIMK2, LIMS1, LIMS2, LINGO1, LINGO3, LIPA, LITAF, LMF1, LMO2, LMO3, LMO7, LMTK1, LMTK3, LNX1, LONP1, LOX, LOXL2, LOXL3, LPIN1, LPL, LPP, LRCH4, LRCOL1, LRFN2, LRP2BP, LRP5, LRRC15, LRRC2, LRRC24, LRRC26, LRRC27, LRRC34, LRRC4B, LRRC56, LRTM2, LSAMP, LSP1, LTB, LTB4R, LTBP3, LTBR, LY9, LYNX1, LYPD5, LZTFL1, LZTS1, LZTS2, LZTS3, MAB21L3, MACF1, MACROD2, MAD1L1, MADD, MAEA, MAF1, MAFG, MAG, MAGED1, MAL, MAML2, MAMLD1, MAN1C1, MAN2A2, MAP3K14, MAP4K4, MAP7, MAP7D2, MAPK10, MAPK4, MAPK8IP3, MAPKBP1, MARK2, MARK4, MAST1, MAST4, MATN4, MATR3, MAZ, MBNL2, MBP, MCC, MCF2L, MCPH1, MCTS1, MDC1, MED12, MED12L, MED13L, MED15, MEF2C, MEFV, MEGF11, MEGF6, MEST, METAP1D, METTL22, METTL24, MFAP5, MFRP, MFSD1, MGAT1, MGAT4A, MGAT4B, MGMT, MGRN1, MIB2, MICAL2, MID1, MIP, MKLN1, MKRN3, MKS1, MLLT6, MMACHC, MMP17, MMP23B, MMP9, MMRN2, MOBP, MORN1, MOV10L1, MPDU1, MPP1, MRGPRF, MROH6, MRPS22, MSH2, MSH5, MSI2, MSL3, MSRB3, MSX1, MTA2, MTA3, MTCL3, MTCP1, MTHFD2, MTMR1, MTMR7, MUC2, MUC20, MUC4, MUC5B, MUC6, MX2, MXD3, MXRA8, MYBPC2, MYH14, MYH9, MYO10, MYO18B, MYO1H, MYO9B, MYOM2, MYRF, MYT1, MYT1L, MZF1, NAA60, NAALADL1, NADK, NADSYN1, NAP1L4, NAPSA, NAV1, NAV2, NCALD, NCAM1, NCAN, NCK2, NCKAP5, NCOR2, NDRG4, NDST1, NDUFA10, NDUFAF6, NDUFS2, NECAB1, NECAB3, NEDD4L, NEFM, NEURL1B, NFATC1, NFATC2, NFE2L3, NFIC, NFIX, NINJ2, NKAIN3, NKD2, NKX2-4, NLGN3, NLRX1, NMBR, NME4, NNAT, NOD2, NOP56, NOP9, NOS1, NOTCH4, NOX5, NPAS3, NPHS1, NPHS2, NPLOC4, NPY, NR0B1, NR1H2, NR1H3, NR1I2, NR5A2, NRBP1, NREP, NRG2, NRXN1, NRXN2, NRXN3, NSG1, NSMCE1, NSMCE2, NT5C2, NT5DC3, NTF3, NTM, NTNG1, NTRK1, NTRK2, NTSR1, NXN, NXPE3, NXPH1, NYNRIN, OBSCN, OCIAD2, OGFOD3, OLIG2, OPA3, OPCML, OR2L13, OSBPL10, OSBPL5, OSGIN1, OTOG, OTUD6A, OTUD7A, OVOL2, P2RX5, PABPC5, PACRG, PACS2, PACSIN1, PADI2, PAH, PALD1, PALLD, PALM, PAPLN, PAPOLA, PARD6G, PARVG, PATL2, PAX2, PAX7, PAX8, PBX1, PBX2, PC, PCBP2, PCBP4, PCDHA1, PCDHA10, PCDHA11, PCDHA12, PCDHA2, PCDHA3, PCDHA6, PCDHA7, PCDHA8, PCDHA9, PCDHB2, PCDHGA1, PCDHGA10, PCDHGA11, PCDHGA12, PCDHGA2, PCDHGA4, PCDHGA5, PCDHGA6, PCDHGA7, PCDHGA8, PCDHGA9, PCDHGB1, PCDHGB2, PCDHGB4, PCDHGB6, PCDHGB7, PCGF3, PCSK2, PCSK6, PDCD6, PDE10A, PDE11A, PDE2A, PDE4D, PDE6B, PDE7B, PDE9A, PDGFRB, PDIA6, PDXK, PDYN, PDZRN3, PDZRN4, PENK, PER2, PF4, PFDN6, PFKFB1, PFKM, PFKP, PGBD5, PGLYRP1, PGLYRP2, PHACTR1, PHACTR3, PHC2, PHF21A, PHF21B, PHKG2, PHLDB1, PHLDB2, PHRF1, PIGL, PIGS, PIGX, PIK3CD, PIK3R1, PIK3R5, PIM2, PIN4, PIP4K2A, PIP5K1B, PIP5K1C, PISD, PITPNA, PITPNC1, PITPNM2, PITX1, PITX2, PKD1L2, PKHD1, PKNOX2, PLA2G4C, PLA2G4D, PLAGL1, PLCE1, PLCG2, PLCH1, PLCH2, PLCXD3, PLD3, PLEC, PLEKHA2, PLEKHA4, PLEKHA6, PLEKHA7, PLEKHB1, PLEKHG1, PLEKHG3, PLEKHG4B, PLEKHG5, PLEKHO1, PLIN5, PLS3, PLXNA4, PLXNC1, PLXND1, PMEPA1, PNKD, PNMA3, PNMT, PNPLA7, POFUT4, POMC, POU2F2, POU5F1, POU6F2, PPARGC1A, PPFIA3, PPFIBP2, PPL, PPP1CA, PPP1R10, PPP1R16A, PPP1R17, PPP1R18, PPP1R1B, PPP1R3C, PPP1R3E, PPP2R2C, PPP2R5C, PPT2, PRAP1, PRCD, PRDM1, PRDM11, PRDM16, PRDM2, PREX1, PRICKLE2, PRKAG2, PRKAR1B, PRKCA, PRKCB, PRKCG, PRKCH, PRKCZ, PRKD2, PRLHR, PRLR, PRMT8, PRPH, PRPH2, PRR5, PRR5L, PRSS22, PRSS23, PRSS3, PRTG, PRUNE2, PSD3, PSD4, PSEN1, PSEN2, PSMA1, PSMB8, PSMB9, PSMG2, PSTK, PTGER2, PTGER3, PTH1R, PTHLH, PTPN6, PTPRE, PTPRH, PTPRN2, PTPRR, PTPRT, PTPRU, PURA, PVALB, PWWP2B, PXN, PYGL, QTGAL, RAB1B, RAB34, RAB37, RABGAP1L, RAD51B, RADIL, RAI1, RALGPS1, RAMP1, RAP1A, RAP1GAP2, RAPGEF2, RAPGEF4, RAPGEFL1, RARG, RASA3, RASAL1, RASGEF1C, RASSF1, RASSF2, RASSF5, RBFOX1, RBFOX3, RBM20, RBMS3, RCAN1, RCAN2, RCAN3, RCVRN, RDH13, RECQL5, RENBP, RERE, RETN, RFTN1, RGCC, RGL2, RGL3, RGMA, RGN, RGS12, RGS20, RGS3, RGS4, RGS6, RHBDF1, RHBDL1, RHOF, RHOH, RIMBP2, RIN2, RING1, RNF145, RNF151, RNF157, RNF166, RNF180, RNF212, RNF215, RNF220, RNF40, RNF5, RNH1, RORA, RORC, RPH3AL, RPL22, RPL36A-HNRNPH2, RPRML, RPS18, RPS6KA2, RPTOR, RREB1, RSAD2, RSPO1, RTEL1, RTN1, RTN4, RTN4R, RUFY4, RUNX1, RUNX2, RUNX3, RUVBL1, RXFP3, RXRA, RXRB, RYR1, RYR3, S100A1, S100A4, SACK1A, SACK1F, SAE1, SALL3, SARDH, SBNO2, SCAMP5, SCARA5, SCHIP1, SCML4, SCNN1A, SCNN1G, SDK1, SDR42E1, SEC14L1, SEC14L2, SECTM1, SEMA4B, SEMA5B, SEMA6D, SEPTIN6, SEPTIN9, SERPINA1, SERPINA5, SERPINB6, SERPINF1, SERTAD2, SERTAD4, SET, SEZ6, SFMBT2, SFRP4, SH3BGRL, SH3BP1, SH3BP2, SH3BP4, SH3KBP1, SH3PXD2A, SH3RF2, SH3RF3, SHANK2, SHARPIN, SHISA6, SHROOM4, SIPA1, SIRPB2, SIX2, SKAP1, SKI, SKIC2, SKOR1, SLA2, SLAMF7, SLC11A1, SLC11A2, SLC12A4, SLC12A5, SLC12A7, SLC12A8, SLC16A3, SLC16A5, SLC18A3, SLC1A4, SLC1A7, SLC22A11, SLC22A12, SLC24A4, SLC25A18, SLC25A22, SLC25A29, SLC25A37, SLC25A48, SLC26A4, SLC27A3, SLC2A4RG, SLC2A5, SLC34A1, SLC35F3, SLC37A1, SLC37A3, SLC38A10, SLC38A8, SLC39A7, SLC3A2, SLC43A2, SLC44A3, SLC44A4, SLC45A1, SLC45A4, SLC4A8, SLC51A, SLC5A1, SLC6A1, SLC6A12, SLC6A18, SLC6A19, SLC6A2, SLC6A20, SLC6A3, SLC6A5, SLC7A14, SLC7A8, SLC8A1, SLC9A3, SLC9A7, SLC9A9, SLC9B2, SLCO3A1, SLCO4A1, SLFN12, SLFN12L, SLIT1, SLITRK2, SLITRK5, SMAD2, SMAD3, SMAD9, SMARCD2, SMARCD3, SMCO4, SMG6, SMIM17, SMOC2, SMTNL2, SNAI3, SNAP47, SNAP91, SND1, SNED1, SNRPN, SNX20, SNX29, SNX8, SORBS2, SORCS2, SORL1, SP6, SP7, SPAG6, SPATA13, SPATA18, SPATA20, SPATA22, SPATA33, SPC25, SPEG, SPG7, SPIB, SPMAP2L, SPMIP6, SPOCD1, SPOCK2, SPON1, SPRYD4, SPSB1, SPSB3, SPTBN1, SPTBN4, SPTBN5, SREBF1, SRGAP3, SRPRB, SRPX, SRRM3, SRSF10, SSBP3, SSH1, SSH3, ST18, ST3GAL4, ST6GALNAC5, ST8SIA1, STAMBPL1, STARD3, STARD8, STAT3, STAT4, STIM1, STK10, STK17B, STK24, STK32C, STON1, STON1-GTF2A1L, STRA6, STUB1, SUB1, SULF2, SULT4A1, SUN1, SVOPL, SYBU, SYCP2L, SYK, SYN1, SYN2, SYNE1, SYNE2, SYNGAP1, SYNPO, SYNPR, SYT12, SYT3, SYT8, TACC2, TACSTD2, TAF1, TAF1D, TAF4, TAF6, TAL1, TAOK3, TAP1, TAP2, TAPBP, TBATA, TBC1D1, TBC1D10C, TBC1D14, TBC1D2, TBC1D5, TBCA, TBCD, TBX21, TBX3, TBX4, TBXAS1, TCAP, TCEA2, TCL1A, TEC, TEKTL1, TENM2, TENM3, TENM4, TERT, TESC, TESPA1, TET1, TEX101, TFR2, TG, TGFB1, TGOLN2, THADA, THBS2, THEMIS2, THSD4, TIAM1, TIAM2, TIMM10B, TIMP1, TJP1, TK2, TLCD1, TLE2, TLE3, TLL2, TLN2, TLR5, TMBIM1, TMC5, TMC6, TMC8, TMCC1, TMEM102, TMEM108, TMEM121, TMEM132B, TMEM132D, TMEM132E, TMEM151B, TMEM164, TMEM178A, TMEM179, TMEM184B, TMEM200C, TMEM235, TMEM244, TMEM258, TMEM52B, TMEM63C, TMEM72, TMEM79, TMEM86A, TMEM88, TMPRSS6, TNF, TNFAIP8, TNFRSF12A, TNFRSF1A, TNFRSF1B, TNFRSF25, TNFSF12, TNK1, TNK2, TNNI2, TNNT2, TNNT3, TNR, TNS3, TNXB, TOLLIP, TONSL, TOR3A, TOX, TP53I11, TP73, TPD52, TPM3, TPM4, TPO, TRABD, TRABD2B, TRAF3, TRAF3IP3, TRAK2, TRAPPC1, TRAPPC9, TRIL, TRIM10, TRIM15, TRIM31, TRIM40, TRIM7, TRIO, TRPC5, TRPM1, TRPM2, TRPM5, TRPV3, TSC22D3, TSHR, TSHZ2, TSPAN3, TSPAN31, TSPAN4, TSPAN9, TSPEAR, TTC6, TTC7A, TTC7B, TTLL10, TTLL11, TTLL3, TTYH1, TUBB, TUBGCP2, TUT1, TXNRD1, TXNRD2, UBA1, UBAC2, UBE2E2, UBE2I, UBE2L3, UBTD1, UBXN11, UBXN2A, UCKL1, UEVLD, UHRF1, UMODL1, UNC13A, UNC5A, UNC79, UNKL, UPK1B, UPK3A, UPP1, UPRT, USF1, USH1C, USHBP1, USP2, USP4, USP44, USP6, USP7, UTRN, VAC14, VARS2, VAV2, VBP1, VGLL2, VHL, VOPP1, VPS37B, VPS51, VPS52, VPS53, VSX1, VWA2, VWA3B, VWA5B1, VWA7, VWF, WBP1L, WDFY4, WDR24, WDR25, WDR33, WDR45, WDR46, WDR82, WDR86, WEE1, WFDC2, WHR1, WNK2, WNK4, WNT10A, WNT11, WNT3A, WNT4, WNT5B, WNT6, WNT7B, WWC3, WWOX, WWP2, XRCC3, XXYLT1, YBEY, YPEL2, YWHAZ, ZAP70, ZBED3, ZBTB22, ZBTB32, ZBTB38, ZBTB46, ZC3H12D, ZC3H3, ZC3H4, ZCCHC14, ZDHHC11, ZDHHC14, ZDHHC7, ZFHX3, ZFP36L1, ZFP57, ZFP92, ZFPM1, ZFR2, ZFYVE19, ZFYVE21, ZFYVE28, ZGPAT, ZIC1, ZIC4, ZMIZ1, ZMYND8, ZNF19, ZNF232, ZNF263, ZNF331, ZNF347, ZNF385A, ZNF423, ZNF48, ZNF507, ZNF512B, ZNF516, ZNF577, ZNF580, ZNF608, ZNF627, ZNF653, ZNF674, ZNF707, ZNF709, ZNF710, ZNF75D, ZNF785, ZNRF3, ZSCAN18

Column: NIHMS2108845-supplement-MMC18.xlsx-PBMC_10_probes_hg38-gene_name
Genes (8): HOXA9, HOXB5, HOXC10, PBX1, PCDHGB4, PITX1, ZIC1, ZIC4
